Paper: PMC1874632
Source: Rummagene, which extracts columns of genes from supplementary tables. Genes are given as human symbols even where the study used another organism, and not in the table's order.

Column: gkm119.nxml--Symbol
Caption: than 5 signatures (Figure 2A). The 20 most frequently occurring genes are listed in **Table 1**  Genes that are occurring most frequently in PubLiMECCND1MYCIL8VEGFTNFAIP3FN1CLUFOSIGFBP4CDKN1ATGFBITOP2AJUNBPCNASPARCSTAT1SERPINE1IGFBP3GADD45ALGALS1
Genes (20): CCND1, CDKN1A, CLU, CXCL8, FN1, FOS, GADD45A, IGFBP3, IGFBP4, JUNB, LGALS1, MYC, PCNA, SERPINE1, SPARC, STAT1, TGFBI, TNFAIP3, TOP2A, VEGFA

Column: nar_gkm119_nar-02734-s-2006-File012.xls-pathways_targets-summary; nar_gkm119_nar-02734-s-2006-File012.xls-overlaps-Pathway_ID
Caption: [Supplementary Material]
Genes (6): C2, C3, C4A, C5, C6, C7

Column: nar_gkm119_nar-02734-s-2006-File012.xls-pathways_targets-Symbol
Caption: [Supplementary Material]
Genes (270): ABL1, ACTA2, ADD1, AIF1, ALOX5, ANP32B, ANXA1, ANXA2, ANXA5, ARL6IP1, ATIC, ATP1B3, ATP6V1B2, AURKA, BARD1, BCL2, BLK, BOP1, BTG4, BUB1, BUB1B, CAD, CASP1, CASP8, CBLB, CBX3, CCNA2, CCNB1, CCNB2, CCNE1, CCNG2, CD164, CD180, CD19, CD22, CD44, CD47, CD52, CD55, CD69, CD9, CDC20, CDC25A, CDC25C, CDC6, CDK4, CDKN3, CENPA, CENPE, CENPF, CEP68, CFAP45, CHAF1A, CIRBP, CIT, CKS1B, CKS2, COL1A1, COL1A2, COL3A1, COL5A2, CTNNA1, CTSH, CXCL1, CYB5A, DDIT4, DDR1, DHCR24, DHFR, DLGAP5, DNASE2, DUSP7, ECH1, EEF1A1, EFNA1, EIF3F, EIF4B, EIF5, ELL2, EMP3, ENPP2, EVI2A, EZH2, FAM120A, FAS, FASN, FBL, FGFR1, FKBP4, FLNA, FMR1, FOXM1, FSCN1, GAREM1, GDI2, GNL1, GPX4, H1-10, H2AC13, H2AC6, H2AX, H4C3, HES1, HMBS, HMGB2, HMMR, HOXA9, HRAS, HSPB1, HYOU1, IARS1, ICAM1, ID3, IER2, IFI27, IFI6, IFIT1, IFIT3, IFITM1, IKZF1, IL10RB, IL1B, IL4R, IL6, INSR, IQGAP1, IRF4, IRF8, ISG15, ITGA3, ITGA4, ITGB3BP, ITM2A, ITSN2, JAG1, JCHAIN, KIF11, KIF23, KIF2C, KIFC1, KPNA2, LAMA3, LAPTM5, LCK, LDLR, LGALS1, LITAF, LMNB1, LMNB2, LTA, MAD2L1, MAFF, MALL, MAPKAPK2, MARCKSL1, MCL1, MCM2, MCM3, MCM4, MCM5, MELK, MKI67, MLH1, MMP1, MPHOSPH9, MRPS12, MSH2, MX1, MX2, MYBL2, MYC, MYH10, NAP1L1, NFKBIA, NR3C1, NUCB2, OAS1, OAS2, OASL, OIP5, PAM, PCCA, PCK2, PCNA, PDE4B, PGD, PHLDA2, PIK3C2B, PLK1, PLK4, POLA2, PON2, POSTN, PPP2R1B, PPP3CB, PRCP, PRDX2, PRDX6, PRIM1, PRKCB, PRKDC, PROM1, PSMA4, PSMB9, PTGS2, PTPRC, QPRT, RAB2A, RABIF, RAE1, RASA1, RASGRP2, RBL2, RCC1, REEP5, REL, RFC3, RFC4, RHOB, RIPOR2, RRAGD, RRAS, RRM1, RRM2, RSU1, S100A10, SERPINB8, SH3BP5, SLC1A4, SLC29A1, SLC7A6, SMAD1, SNRPB, SOD2, SOX9, SPARC, SPP1, SPTBN1, SRI, SRSF3, STAT1, STXBP3, TCEAL1, TES, TFDP1, TIAL1, TIMP3, TK1, TMED10, TMEM97, TNFAIP2, TNFAIP3, TOP2A, TPX2, TRAF5, TRAP1, TTK, TUBB4B, TYMS, UBE2C, UGCG, VDAC1, VEGFA, WEE1, WWP1, YWHAH, ZFP36, ZNF148, ZNF91, ZWINT
